Source: Rummagene, which extracts columns of genes from supplementary tables. Genes are given as human symbols even where the study used another organism, and not in the table's order.

Genes (32): COMT, NTRK3, AKT1, GRIK2, KCNN3, SLC6A3, DLGAP3, LMX1A, NGFR, ERBB4, GAD2, GRIN2B, DRD3, SLC1A1, BDNF, DRD2, GSK3B, GRIA1, ABO, TPH2, NRG1, DDIT4, NTRK2, SLC18A1, CDH9, SLC6A4, EFNA5, GAD1, HTR1B, BDKRB2, OLIG2, OLIG1
Column: pone.0153846.s003.docx-0-Gene_Symbol
Caption: **S2 Table**  Summary of the results obtained in the genetic association study of OCD severity (“Mild-moderate OCD” (CY-BOCS < 24) and “Severe-Extreme OCD” (CY-BOCS > 24)) using 86 patients with early onset OCD.The 52 SNPs presented here were used for the development of the OCD severity predictor.(DOCX)  Click here for additional data file

Paper: PMC4836736
